Paper: PMC11379647
Gene lists read by software from the paper's tables and supplementary files (Rummagene). Names were converted to human gene symbols, whatever the organism studied; row order is not kept.

Column: oyae153_suppl_supplementary_table.pdf-1-Unnamed_0
Genes (28): KDM6A, MAP2K1, MAP2K4, MLH1, MLH3, MSH2, MSH3, MSH6, MTOR, MYC, NF1, PBRM1, PIK3CA, PIK3R1, POLD1, POLE, PRKDC, PTCH1, PTEN, RAD50, RASA1, RB1, SETD2, SMARCA4, TERT, TP53, TSC2, WRN
